Paper: PMC8227409
Gene lists read by software from the paper's tables and supplementary files (Rummagene). Names were converted to human gene symbols, whatever the organism studied; row order is not kept.

Column: 11227_2021_Article_3943.nxml--Function
Caption: Tables **7**  Statistical results on 30D fixed-dimension functionsMean ± StdF1F2F3F4F5F6F7F8F9F10\documentclass[12pt]{minimal} \usepackage{amsmath} \usepackage{wasysym} \usepackage{amsfonts} \usepackage{amssymb} \usepackage{amsbsy} \usepackage{mathrsfs} \usepackage{upgreek} \setlength{\oddsidemargin}{-69pt} \begin{document}$$\ominus $$\end{document}⊖\documentclass[12pt]{minimal} \usepackage{amsmath} \usepackage{wasysym} \usepackage{amsfonts} \usepackage{amssymb} \usepackage{amsbsy} \usepackage{mathrsfs} \usepackage{upgreek} \setlength{\oddsidemargin}{-69pt} \begin{document}$$\oplus $$\end{document}⊕\documentclass[12pt]{minimal} \usepackage{amsmath} \usepackage{wasysym} \usepackage{amsfonts} \usepackage{amssymb} \usepackage{amsbsy} \usepackage{mathrsfs} \usepackage{upgreek} \setlength{\oddsidemargin}{-69pt} \begin{document}$$\odot $$\end{document}⊙
Genes (8): F2, F3, F10, F5, ATP5PF, F9, F7, F8
